Source: Rummagene, which extracts columns of genes from supplementary tables. Genes are given as human symbols even where the study used another organism, and not in the table's order.

Genes (15): CACNA1C CACNA1D CACNA1H HCN1 HCN2 KCNA1 KCNA2 KCNB1 KCNB2 KCNQ2 KCNQ3 SCN1A SCN2A SCN3A SCN8A
Column: Table1.XLSX-Table_S7_-_Predictions-Suplemental_Table_S7_-_Predicted_Phosphorylation_Sites
Caption: Click here for additional data file

Genes (6): CACNA1D CACNA1H KCNA1 KCNQ2 SCN1A SCN2A
Column: fmolb-09-850661.nxml--Protein_name
Caption: to all serine, threonine, and tyrosine residues in human axonally localized ion channels (see **Table 1**)  Top ten phosphorylation sites predicted to be most differentially phosphorylated by CK2WT and CK2K198R in axonally localized human ion channelsSCN1ASCN2AKCNA1CACNA1HCACNA1DKCNQ2

Paper: PMC9062000
